Paper: PMC5508015
Source: Rummagene, which extracts columns of genes from supplementary tables. Genes are given as human symbols even where the study used another organism, and not in the table's order.

Column: fped-05-00155.nxml--Gene
Caption: with hereditary PCCs and PGLs have been identified in the past decade and include TMEM1**2**  Clinical features of syndromes associated with pheochromocytoma (PCC) and paragangliomas (PGLs), as well as earliest age of diagnosis, malignancy rate, and additional information including hormone-secreting profile of tumorsRETVHLNF1Produce epinephrine and norepinephrineSDHASDHBSDHD mutation in 10% pediatric PCC cases (11)SDHCSDHDSDHAF2HIF2ATMEM 127 (32)MAX (33)
Genes (9): EPAS1 NF1 RET SDHA SDHAF2 SDHB SDHC SDHD VHL
